Paper: PMC12680777
Gene lists read by software from the paper's tables and supplementary files (Rummagene). Names were converted to human gene symbols, whatever the organism studied; row order is not kept.

Column: 41467_2025_66521_MOESM3_ESM.xlsx-markers-gene
Genes (135): SOX4, CFAP43, SLIT2, PTCHD4, TENM2, DPP10, NRXN1, GBE1, IL1RAPL1, STEAP4, GRIN2A, FCGBP, RGMA, PLCG2, TMSB10, TPH2, KCNIP4, ADGRV1, GLIS3, CALN1, EEF1A1, DNAH11, SHISA9, PDK1, RBFOX1, TMSB4X, NAA11, EFEMP1, TTC6, GRIA4, CHRM3, LYRM2, PPP1R9A, RSPO2, ADM, PTN, NRG1, NOVA1, NIBAN1, SLC4A4, HLA-DRA, LRRC3B, SYNE2, KCNU1, MMP16, CNTN1, COL21A1, CD74, SLC14A1, CDH18, ALK, LHFPL3, FTL, SPARCL1, GALNTL6, SYT1, VEGFA, ADARB2, ANOS1, NUP210L, P4HA1, BHLHE40, FTH1, DTNA, GLCCI1, IARS1, CHI3L1, RALYL, GRIK2, PI15, OPCML, FOXP2, PCDH15, ATP8B4, GABBR2, KCND2, GRID2, EGFR, CNTNAP2, GRIA1, KCNMB2, ARMC3, CNTNAP5, HILPDA, AKNAD1, ANK3, RGS7, NXPH1, EYS, PSAP, NRXN3, KCNH7, TNR, PTCH2, CST3, SQSTM1, SLC1A2, CNTN5, ROBO1, TC2N, CCSER1, ROBO2, OGFRL1, LRRTM4, PDGFRA, HLA-DRB1, DGKI, SGCZ, CATSPERB, EMCN, NKAIN2, HPSE2, ADAMTSL3, PAK3, LUZP2, IGFBP5, TRPM3, HSP90AA1, IQCJ-SCHIP1, LTBP1, DMGDH, CD207, H3-3B, RPL13A, FRMD5, CFAP54, SMOC1, WSB1, C8orf34, SLC35F3, RYR3, SLC6A11, ADAMTS3, ROR1, CADPS
